Paper: PMC3905728
Source: Rummagene, which extracts columns of genes from supplementary tables. Genes are given as human symbols even where the study used another organism, and not in the table's order.

Column: ncomms3739-s2.xlsx-SupplDataS2-Unnamed_9
Caption: Supplementary Data 1List of genome-wide SNPs achieving logistic regression (additive model) p-values > 10-4
Genes (23): CNNM2, CACNA1C, NCAN, ANK3, TRPC4AP, LMAN2L, ZNF804A, ZSWIM6, CCDC68, TCF4, TSPAN18, TRIM26, PBRM1, CSMD1, NKAPL, TRANK1, TAOK2, NRGN, VRK2, TENM4, NT5C2, PTGFR, HLA-C

Column: ncomms3739-s2.xlsx-SupplDataS2-Unnamed_10
Caption: Supplementary Data 1List of genome-wide SNPs achieving logistic regression (additive model) p-values > 10-4
Genes (21): TCF4, TRPC4AP, MPC2, TENM4, PBRM1, ZNF804A, NCAN, NKAPL, CSMD1, MAD1L1, TAOK2, CACNA1C, NT5C2, ZSWIM6, LSM1, HLA-C, NOTCH4, PPM1M, TRIM26, LMAN2L, CNNM2

Column: ncomms3739-s3.xlsx-SupplDataS1-Unnamed_7
Caption: Supplementary Data 2Effects in the discovery cohort for SNPs achieving genome-wide significance in prior large-scale GWAS studies for schizophrenia or bipolar disorder
Genes (30): FRY, ASB3, DGCR2, RYR3, NPAS3, ERBB4, FMNL2, SFXN1, FBXO11, FYB1, NFYA, DAB2, CCNB1IP1, DYNC2H1, OSBPL1A, ACYP2, DMD, CEP68, LTN1, OLFML2B, SYNDIG1, DLC1, LMBR1, KCND2, GMPR, DHX16, CUL9, TMPRSS3, PRICKLE2, DDX60

Column: ncomms3739-s3.xlsx-SupplDataS1-Unnamed_9
Caption: Supplementary Data 2Effects in the discovery cohort for SNPs achieving genome-wide significance in prior large-scale GWAS studies for schizophrenia or bipolar disorder
Genes (57): LHX1, DMD, KLF15, DGCR2, NOM1, CEP68, DDX60, PIK3R1, ST3GAL1, KLF17, CKAP2L, CUL9, CCNB1IP1, PARD3, ERBB4, CACNA1E, RYR3, SFXN1, NDST3, FAM174A, TSPYL6, GRIN2A, NPAS3, RUFY1, KCND2, SYNDIG1, KIT, GADD45A, FBXO11, OSBPL1A, LTN1, DUSP6, CALCOCO1, DAB2, ASB3, FOXC1, ZMAT4, FYB1, ATAD2B, MTRES1, ANXA10, LMBR1, ZNRF2, RAP1B, TMPRSS3, FMNL2, DLC1, FRY, GMPR, TMCC3, MCPH1, PRICKLE2, SIK1, RASSF9, NPY2R, ALCAM, DYNC2H1

Column: ncomms3739-s3.xlsx-SupplDataS1-Unnamed_11
Caption: Supplementary Data 2Effects in the discovery cohort for SNPs achieving genome-wide significance in prior large-scale GWAS studies for schizophrenia or bipolar disorder
Genes (60): SFXN1, NPAS3, SPOCK3, ACYP2, DLC1, MTURN, OSBPL1A, ALX1, RBM46, CRYAA, PRICKLE2, NDRG1, RYR3, CD180, ERBB4, ZPLD1, ATP5MC2, LTN1, IRX1, FYB1, APOB, SLC6A9, DDX60, TRAM1L1, GATA3, CCNB1IP1, PDGFRA, KCND2, HAPSTR1, SERBP1, GMPR, TMPRSS3, CUL9, DAB2, LMBR1, NRXN1, TRIM26, SYNDIG1, FMNL2, DYNC2H1, CSMD1, NRP1, DGCR2, FBXO11, FOXF2, DMD, IER5, TCIM, ADAMTS2, KITLG, STAM2, ASB3, CEP68, SLC20A1, NXPH1, CHD1, SAXO6, FRY, MRM1, ALDH1L1
